Paper: PMC5886578
Gene lists read by software from the paper's tables and supplementary files (Rummagene). Names were converted to human gene symbols, whatever the organism studied; row order is not kept.

Column: pcbi.1005985.s009.xlsx-Sheet1-S1_Table_Gene_Expression_Parameters
Caption: microenvironment signals, or their varied combinations influence cell proliferation and death (Figs 1A and **S1**)  Gene expression parameters.Expression levels, transcription rates, translation rates, mRNA and protein half-lives, and data sources for each gene in the model.(XLSX)  Click here for additional data file
Genes (140): MYC, IRS2, WEE1, CCND3, BRCA2, CCNB1, PARP1, CDC25B, CDC25C, PRKCA, PIK3CD, RHEB, CDC20, PDPK1, CCND2, RPS6KA4, PRKCD, INSR, BFAR, RPS6KB2, ERBB2, FOXO3, BCL2, SPRY2, IRS1, CASP8, CTNNB1, PIK3R1, CASP10, BAD, ERBB4, PPM1D, MCL1, AKT2, RPS6KA3, E2F3, DUSP1, RB1, HRAS, BRAF, EGF, PIK3CG, PIK3CB, CDK6, IGF1R, BCL2L1, TSC1, APAF1, DUSP6, PIK3R2, FGF2, HGF, NRG1, CCNE2, TP53, MDM2, KRAS, MDM4, RASGRP1, PDGFRB, INS, RAF1, MAP2K1, E2F1, PDGFRA, CHEK1, EIF4EBP1, PMAIP1, PIK3R4, NRAS, ERBB3, PDGFB, GRB2, IGF2, JUN, GSK3B, BCL2L11, RASGRP3, CDKN2A, CCNE1, CASP3, EIF4E, MGMT, ATM, PRKCB, PLCG1, BAX, RPTOR, CBL, AKT1, TNFRSF10B, NF1, E2F2, CDK4, CCND1, MTOR, CDKN1A, FOS, CFLAR, PEBP1, MET, PIK3CA, TNFRSF10A, RPS6KA1, XIAP, CASP9, SKP2, MAP2K2, MSH6, CCNA2, CDK2, DIABLO, CDK1, RPS6KB1, PRKCG, BID, CDH1, PTEN, PIK3R3, PIK3C2A, FGF1, PLCG2, FGFR2, CDKN1B, RICTOR, MAPK1, ATR, MAPK3, SOS1, TSC2, FGFR1, CASP7, TNFSF10, CDC25A, CASP6, RPS6KA2, BBC3, EGFR, CYCS, IGF1

Column: pcbi.1005985.s009.xlsx-Sheet1-Unnamed_11
Genes (41): NRAS, PIK3R1, MAPK1, PDK1, ERBB2, MAPK3, RPS6KA1, PEBP1, RPS6KA3, RPS6KA2, PTEN, TSC2, AKT1, CBL, PIK3C2A, GRB2, RHEB, KRAS, NF1, NGDN, SOS1, MET, RPS6KB1, RAF1, DUSP6, IRS2, HRAS, PIK3CB, DUSP1, GSK3B, MDM2, EGFR, TSC1, CDKN2A, PRKCD, IGF2R, RICTOR, EIF4E, PIK3R4, PLCG1, RPS6KA4
